Source: Rummagene, which extracts columns of genes from supplementary tables. Genes are given as human symbols even where the study used another organism, and not in the table's order.

Genes (2405): RPS15A, ERICH2, APOD, CRISPLD1, SPIN1, ABLIM1, DRC8, CFAP95, FOSL2, ZBTB7A, GCLC, SMIM19, SCAF11, HSBP1, TSC22D2, PPM1L, ARL3, TSPAN1, CCDC60, RPL28, ADIRF, ATXN1, SLC5A3, GNAS, MAP1LC3B, SUMO2, CEBPD, RPL8, SMS, UPK1B, CDH11, SNTB2, CDKN2A, EFHD1, TWIST1, DNAH3, EMP3, RPS15, MIA2, GRM7, ERBB4, FBXW7, MAP3K20, CDV3, PDLIM2, WDR49, APLP2, MITF, SOD2, RSPH3, RAB1A, DENND5A, ENDOG, CUL3, NFIA, BNIP3, FLNA, IFI16, RPL37A, GADD45B, BICD1, AHSA1, AKAP9, NFE2L2, EFNA1, AKR7A2, HLA-A, KIF9, CCNL1, AFDN, NKAIN3, ENSA, HMGB3, PPIG, NPDC1, RPS20, HSP90AB1, PPP1R14B, C6orf118, SAMHD1, UQCRFS1, CDS1, INTS6, FOXN3, ADAMTS1, MYLK, IGFBP4, UBE2D2, PDS5B, ANG, DGKH, MGAT5, STX18, SH3BGRL3, GLUL, IFT88, MEF2A, SRM, SEC61B, PTMA, H2BC4, LUC7L3, CALR, MAP1LC3A, CD55, SOX6, EEF1B2, TBL1XR1, ATP5PD, CRY1, GTF2A2, PPIL6, CHD1, RSL1D1, NDUFA2, PAFAH1B1, EHF, RRAS, SSBP2, NME4, ERICH5, SPAG16, UGDH, CCDC146, MON2, DNAJC15, HNRNPC, TEKT4, SRRM2, PLCB4, PDGFRB, LRRC10B, LBH, ODF2L, UBE2Q2, LMNTD1, LGALS3, GPHN, AEBP2, HSPA1A, EIF5B, DST, IFITM1, FXR1, ACTG1, PRDX6, SEC11C, FRMD4B, RBM39, MAGI3, CAPSL, NCOA7, FBXL7, JUN, YBX1, RUFY3, SFPQ, LDHB, LMO4, CXCL3, JMJD1C, TEKT1, FRYL, S100A9, EPC1, ARHGAP20, PTK2, CFAP157, HLA-DRA, IK, TRPC4, DNAH14, DNAH7, SCGB1D2, ANXA3, FOLR1, HLA-E, PPP1R1B, HES1, SVIL, GLG1, SIK3, AFF4, CTSK, PAPSS1, HNRNPA1, RAMP1, EPB41L5, CTSB, ISG15, BAD, ISLR, ANKRD66, NALF1, B9D1, ERRFI1, CCDC80, SAA1, C1S, CNDP2, ZFHX3, OST4, LMAN1, SOD3, KDM2A, IMMP2L, ATP5F1C, PIP4K2A, TMEM14C, GNAI2, KIAA1217, EMP2, EIF1AX, FAF1, PDZRN3, UCP2, MEST, TSPAN6, NXN, CAPZB, MMP7, EFEMP2, RPS27L, HNRNPF, SYAP1, WDR43, PLAAT4, STAG1, RNH1, NEDD9, CA12, MAP3K4, MRPL14, SHROOM3, MAP9, KRT7, LAMC2, COX7A2L, IGFBP2, AKAP12, PLP2, SELENOP, COPA, BGN, HLA-C, OMG, CREM, LY6E, TMEM263, EMC2, PCBP2, RHOBTB3, SEC14L1, THY1, TMEM258, RPL13, PCCA, TAGLN2, KIF2A, NDUFB1, ROCK2, DUT, ANP32B, DLG1, FHAD1, HNRNPA3, PAPPA, ADK, CNTN4, REL, CHSY3, REEP5, RAB4A, CKB, CCDC74A, FILIP1L, DSP, IFITM2, TCF4, PRKCG, AQP3, INTS10, RASA2, RFTN1, EIF5A, CCN2, FTL, SEPTIN9, YAP1, ANO6, SARAF, HIPK1, PGLS, RPL23A, SMYD3, UBE2E2, CFAP90, HP, KRT19, IQGAP2, ECE1, ASRGL1, APBB2, RPL27, ARHGAP21, PKHD1L1, UQCRQ, SERPINB1, MZT2A, UBXN1, NREP, BRI3, MRPL20, LYPLA1, RAB25, WFDC2, CLINT1, SMOC2, MGST1, RPS9, RGS7, PIK3R1, SERBP1, SSBP1, CLDN3, HOMER1, MSN, FOXJ1, UBL3, BNC2, MYO10, DYNC2LI1, RBM8A, ANKRD37, MED13, SERPINB6, TMEM238, MAP2K6, ERH, SEC11A, MAP4K4, TMEM205, AGR2, LARP4B, EIF2AK3, CATSPERD, DNPH1, ATP5MC2, MBP, CHCHD10, LRRC46, PRICKLE1, TPM2, MYL9, SERPING1, FAM162A, RPS19, ARPC5, SPCS2, RPL10, PFDN2, PLPP1, DNAJA1, SSR3, PLOD2, HOMER2, SCMH1, BACH2, SSH2, TCEAL9, MYH10, YWHAH, ANXA5, SNX3, YWHAZ, BAG1, NAALADL2, DNAL1, TUBB4B, LPP, FLRT2, TMED9, ATP5ME, CITED4, HK1, UQCRH, SULF1, GABRP, DRC10, UQCR11, TXN, S100A6, CTNNA2, SMDT1, KALRN, XBP1, CENPM, F13A1, HSPH1, ITPKC, IGF1, COX6A1, RAC1, HMGN1, MECOM, IFI6, CUX1, INHBA, NDUFA11, SH3BGRL, GOLGA4, PPP3CA, WAC, HSPA1B, MT-ND3, FAP, MORF4L1, CFAP73, EIF3J, AHI1, CTSL, SAXO2, SERPINA6, AGBL4, PLPP3, TUBA1A, MAGED2, DNAI7, DRC3, RPS3, SNCAIP, KLHL13, CD81, ZEB2, SSR2, SRPK2, PRSS23, RBM47, MAP4, JPT1, PPP1R12A, FABP5, DYNC1H1, TAX1BP3, KCNIP4, GADD45G, HNRNPM, COL14A1, MRTFA, MMP11, SDF2L1, GET1, LCN2, INAFM1, ITGA2, GON7, ADD3, CTNNB1, LHFPL6, CPED1, DNAJB13, C3, DCBLD2, HMGN3, COX7A2, RNASET2, S100A11, ZFP36L2, ANXA2, SET, P4HA1, ATP2B4, CD46, RBP7, ATP6V1G1, NFAT5, PTCH1, PACRG, GNB2, CFAP144, EFCAB10, IER2, NDN, SLC26A2, PTGES3, NNMT, LRG1, UNC5C, WDR38, EHBP1, PAN3, ATP2B1, EID1, SEM1, COX4I1, RFX2, UBE2H, PPP2R5C, PIERCE2, ANAPC16, RPS27A, PCOLCE, OAF, CXCL12, MTUS2, SOX5, VPS13B, HLA-DPA1, IFT27, NRCAM, RPL38, FKBP1A, BEX3, ISG20, PHPT1, SCGB2A1, ELOB, MICOS10, RPL24, EPS8, SRSF7, LAMTOR5, LRRFIP2, WLS, WWC1, LRBA, FCGRT, EIF4G2, ATP5PF, ZFAND5, LTBP1, MARK3, SPON1, KDM6B, AHCYL1, WDPCP, TPM3, TNFRSF10B, ARHGAP18, CACNA2D1, RC3H1, GABARAPL2, CXCL8, PAM, COBL, MDH1, PSMA5, ZBBX, ANAPC11, SETBP1, RPL7, FAM229B, GCNT1, SNRPE, TMA7, CYP1B1, CCDC85B, MT-ND2, CAV1, RPS26, NAP1L1, TMX4, TMEM232, THRAP3, SEMA3C, DCDC1, CST1, ERN1, KIF27, TBL1X, ZNF516, RPL21, NDUFB10, SIK2, ZSWIM6, CAMK2N1, TRH, ARL4A, CYP24A1, SPATA18, CD74, PELI1, ATP5MJ, TALDO1, PTPRM, WDR54, KLF6, TST, FTO, RPS4X, DUSP1, GCHFR, DENND2B, LIF, GLIPR1, PDZD8, PPP1R42, DPP10, EDNRA, DPY30, RIBC1, TSGA10, KLF10, CTSD, CCDC34, FNDC3A, TTC39C, KIZ, COPE, NDUFS5, NME5, SEMA6D, TANC2, HM13, EIF3E, BRAF, PTPN1, C14orf132, TCIM, CA8, L3MBTL4, AOPEP, TOB1, PDE4D, PHIP, PPP1CB, MLF1, COX6C, SERPINF1, ALDH1A2, PPP1R15A, BSG, HSPA9, RPS17, KIAA0040, LMAN2, S100A8, INSR, ALDH1A1, WFDC1, GPATCH8, MAGI2, ACTN4, TRIO, NFKBIZ, DACH1, FMNL2, EIF2S3, TMEM101, VCL, RAB7A, SLC25A5, SDK2, PTPN13, TRPS1, IFT25, CDC14A, TMEM165, RPL22, CDKAL1, SPEF1, SMIM26, TMCC1, CDC16, KANK2, AGR3, MRPL33, RPS29, ARF1, HDLBP, CCDC25, BNIP3L, EIF4A2, MGLL, CFAP276, ACP1, ST6GALNAC3, TMTC2, STK17A, DNAAF6, RPS13, MUC1, ISOC1, GSTP1, SLC25A36, DPP6, UBC, SH3YL1, HDGF, NUDT14, RCOR1, DAD1, TPM4, IGFBP3, DNAJA4, TIPARP, PIN1, SGMS2, SPEF2, GOLM1, MAP3K5, RHOB, TMBIM6, MRPS21, SERPINA1, DIAPH2, MDH2, FDPS, TFPI, LSM4, NPAS3, NDUFB3, AKAP14, CXCL14, PAIP2, DNAI4, RIBC2, CFAP43, SEMA4A, SSPN, UBL5, LAMTOR2, RP1, ATP5MC1, SHISA6, SF3B5, CLDN10, TRA2B, TSPO, COX7B, MAST4, SPARC, KTN1, GULP1, SNU13, CCDC30, AFF1, RPL35, ARID5B, VDAC1, CFI, H2AZ1, SCAND1, FGFR1, RAI14, LMNA, TIMP1, TMED2, METTL27, HSPA8, NOP10, DNAH6, MS4A8, COX8A, CLIP1, ATP5IF1, PON2, COXFA4, PSAP, OGN, DLX5, AUTS2, RESF1, RORB, LDLRAD4, IGFBP7, CHD9, APCDD1, PPM1H, CHST9, CFAP210, TEAD1, BUD31, COX5B, ANKRD11, ARL15, MUC5B, TRIM55, MYO6, MGMT, MTDH, ILK, JAK1, TSPAN3, PRDM1, ATP6V0E1, MAML3, LRRIQ1, COQ4, MAP4K5, PRKG1, ESRRG, ATP1B3, RPS14, MYH9, RAD51B, MALSU1, NAA38, IFT74, FABP6, RPL9, PEBP1, TGM2, RPL34, SELENOM, PCSK1N, MRPS6, CYB5A, SKAP1, COL23A1, MGST3, MT-ND5, ADH5, LAPTM4B, MRPL13, LPAR1, DNAH9, FRAS1, RPL36AL, WASF2, TNFRSF12A, KDELR1, MYL12A, ZEB1, SYNE2, GCSH, MPC2, SQSTM1, SPAG9, ZC3HAV1, VEGFB, OAZ1, RGS16, KMT2E, NEK11, SF3B6, PSME4, CALN1, QKI, PODXL, SEPTIN11, IGFBP5, FARP1, DYNLRB2, RAB34, VWC2, CFAP36, CFAP298, ADAMTS9, CFAP141, CDKN1C, MAPK10, ARPC3, KRT8, TAFA2, HOXA11, SNTN, NOP53, CFAP251, TPM1, KIF21A, ATP5PO, CYP4B1, SRP9, MZT2B, GOLM2, NR4A2, IFT57, FBLN1, CITED2, CFAP263, RNF145, PIM3, CCNA1, RPSA, RALGAPA2, UST, CALD1, MID1, RAPGEF2, AQP5, ANXA1, FOXO1, RPL19, DKK4, IL20RA, SDHC, NOL7, FBXO32, CHORDC1, CREB5, RABAC1, CAVIN3, BCAS3, VCF2, IHH, TM4SF1, USP43, PTN, TUT4, SNRPB, H1-2, SKIL, LTBP4, EFHC1, RCN3, SLC35E3, SEPTIN2, CCT8, ARHGAP6, MT-ATP6, RPS25, OCIAD2, MAP3K19, ANTXR2, RBX1, NUFIP2, CABCOCO1, POLG2, MYOF, WNT4, EIF3L, SEC61G, PPIB, CMTM6, CHD2, ADRA2C, GCC2, ASCC3, FBLN2, OSR2, TIMP3, MYO9A, IL6ST, ABTB3, TLE5, PNISR, SRSF3, HAGH, RHOQ, DYNLT2B, KRT23, PDGFRA, CBLB, ANP32E, ADAMTS6, PAMR1, CHST11, EZR, HLA-DRB1, VDAC2, CNPY2, PSMD8, GSTM3, MET, KCNK1, DENND4A, TUBB, SRRM1, UGT2B7, YBX3, EDN1, SAMD4A, FGF13, NDUFA13, TPI1, KIAA0232, RBMS3, APOO, EYA2, ARMC3, DPYD, FTH1, IRF1, CHCHD1, FBN2, CLDN7, CCT2, POLR2I, SLC12A2, EPCAM, ZFAND3, GFPT1, FERMT2, IER5L, SRSF10, LSAMP, ACTA2, TOMM7, SEC63, RPL39, RNF19A, ARID4B, WNT5A, CETN2, ATP5MG, COX6B1, LAMTOR4, BEX5, UFC1, TUFM, DDAH2, FAU, PAK2, SUMO1, RBM25, ANKUB1, LRMDA, TMEM107, P4HB, STAT3, SYNPO2, OSBPL9, PRDX4, HEBP2, FBXO11, HOXA10, METRN, GPBP1, SGIP1, ATP6V0B, CCDC88C, NDUFS8, FBXL17, TIPE1, CAMKMT, MSI2, LDLR, HP1BP3, TXK, HYDIN, TSTD1, C19orf53, RAB31, RIPK2, STARD13, CCDC91, EXT1, LITAF, OAT, KDM6A, CIRBP, AFF3, TCTN1, CCBE1, FNBP1L, MMP16, XPR1, IQCK, SMURF2, TSPAN5, PRKCA, TXNDC17, MAPK8, BST2, POLR2K, ATP5MF, PPP1R14C, CDH13, DNAJC1, ASIC2, KCND2, CCDC28A, IVNS1ABP, FHIP1A, RLF, CREBBP, RTN4, RCN2, PLAAT3, RPL5, NTN1, HTRA1, ST3GAL6, HES4, PFN1, GSPT1, NIPBL, RPS2, LHFPL2, NASP, OSTF1, SON, C1QBP, RPLP0, RPLP1, CDHR3, SPARCL1, ZCRB1, SDK1, UQCRB, TUBA4B, ZNF292, SNRPG, NANS, MRPL40, TRA2A, NDUFB7, RSPH4A, RTRAF, SLC24A3, PATJ, COL5A1, PALLD, RPS5, EIF3H, SFMBT2, ZMYND10, SPATA6, OCIAD1, EIF4G3, CKS2, GDF15, MT-ND4L, TAX1BP1, GTF2H5, RPA3, MMP2, MCL1, LDLRAD1, RPL36A, CAMK2D, CCND1, RUNX1T1, EEF2, CRIP2, COL1A1, TPD52L1, CST3, KLHDC9, GCLM, ICAM1, PTGS2, TNFAIP2, IL32, TACSTD2, DYNLT1, MIF, PARVA, CRIP1, AURKAIP1, CFAP53, NEK10, COL6A1, NFE2L3, WDR24, ATP2A2, OCEL1, HPSE2, STRBP, CAT, IRX3, YWHAB, KRT18, NSD3, ZNF428, TOB2, ID4, CP, KMT2C, TGFBI, RAP1B, CHD9NB, PRDX5, SPOCK1, SF1, EMP1, PCM1, HOXB6, LGALS3BP, HIPK2, ENKUR, APP, ERICH3, MYLIP, RFX3, ACYP1, ARF4, FYN, SERPINE1, NOP58, CLTA, NAV2, SPMIP6, BBLN, CAPS, TXNIP, CD83, GREM2, STK33, P4HTM, CSF3, RNF24, STOML3, PNRC1, MAML2, S100A16, ADGRL3, TLE1, MYADM, PDE8A, ENY2, SFRP4, NDUFB9, LRPAP1, ERLN, HINT1, SGCD, CBY1, ATP5F1E, TENM3, PHF21B, FAIM, MMP26, NSMCE2, UQCR10, CAVIN1, JARID2, PPP6R3, SMARCC1, GPRC5A, GADD45GIP1, CFAP46, MT-CO3, CFLAR, C20orf96, THSD4, ZHX2, BTBD9, CRABP2, RPL17, DYDC2, MXRA8, APEX1, IER3, PUM1, BORCS7, STAU1, COL27A1, CDKN1A, SRI, SLC25A4, CSRP1, ETS2, STX5, PHLDA2, ANXA11, OSBPL8, RIIAD1, ISCU, LAMA2, NENF, NDUFC1, RPS7, COPRS, RRAD, C11orf96, BMPR2, ARHGAP26, SPATS2L, DRC12, CLEC2B, BACH1, ADAM10, SYT1, TNC, TBC1D5, FANK1, CALM1, LRRC23, FNDC3B, PITPNC1, SEC62, DUSP2, GMDS, NUCKS1, DNAJC10, RSPH1, B4GALT1, LRRC51, DDX17, NDUFB11, MDK, CFAP299, MGP, RNF130, ARID4A, ARID1B, ZBTB38, DMKN, CTXN1, GREB1, CALU, SNRPF, KHDRBS2, NACA, ROBO1, CIAO2B, SDCBP, SERF2, MRPL41, VAPA, MKLN1, RB1CC1, TRMT112, MORN2, CIMIP1, LAMP2, STOX1, LSM1, HOOK3, LDB2, COX14, GNAQ, TUSC3, NDUFA3, FAM107B, WWOX, AR, GALNT17, SNED1, SPATA17, ZMYM2, GSTA3, EML4, GGTA1, AK7, SIPA1L1, TCEAL4, MAN1A1, NBL1, PPP1R7, NDUFA1, TNRC6A, CXADR, RPS3A, ECHS1, BBOF1, LDHA, RPS28, RPS8, MORF4L2, COL1A2, SEPTIN7, VCAN, DNAJB1, PSMB2, ATP11A, CACNA1D, PPP1R14A, RPS6KA5, AMD1, TANC1, RPL35A, DOCK1, MMP24OS, DDT, KAZN, SLC8A1, ETV6, RAB13, BAZ1A, SNRPN, SLAIN2, RPL12, P2RY14, MXRA7, PSMB6, NABP1, HNRNPD, RHOA, CCSER1, MED13L, S100A4, LSM7, SPDEF, BACE2, COL6A2, KLHL24, SINHCAF, ATP5F1B, RORA, LRP1, WNK1, MAP2K3, ITGB1, AGAP1, DYNC2H1, MACROD2, TXNRD1, MOK, CLIC1, PGRMC1, PARP1, KIF26B, NPM1, PPP2CB, SPINT2, ATP6V1F, KCNK6, CEP83, NUCB2, ARPC2, PRRX1, NAMPT, SPON2, SCFD1, RALY, MYDGF, PCSK5, COMMD10, CFAP45, AK9, MBD5, ATP1B1, ZC3H12B, B4GALT5, UBE2L3, RND3, DBI, PKP2, SSU72, CSRP2, TPPP3, MRPL51, NUCLEOLIN, ELF1, NEK5, KIF13A, ANAPC4, LAP3, THOC7, BTG2, UVRAG, ODAD2, P3H2, APRT, ZNHIT1, ID3, CDK2AP2, C8orf34, EIF3K, CFAP221, TBCA, NCALD, GUK1, PFN2, TM9SF3, RHOC, CEP126, PMM1, PRKCE, OSBPL10, DNAAF1, CCL4, PHLDA1, ATF4, GLUD1, TXNL4A, PSMB4, SIPA1L2, CCL2, PLPP5, BCL2, HSPD1, AP2M1, DDR2, TSHZ3, PDLIM5, MAN2A1, ASPN, RAB11A, TTC29, KRT10, SETD5, SAT1, GTF3C6, SFTA2, COX17, CAMLG, DNAH5, IFI27L2, IDH2, TPST1, PPP1R15B, AIG1, NSA2, EVI5, SPRED2, PSIP1, DRC1, CXCL2, CFAP96, PTP4A2, MT2A, ACTN1, BRD2, CSPP1, MORN5, GNB1, DHX9, NRXN1, HNRNPU, MAST2, AKR1C3, CHCHD2, MRPL57, IGF1R, ARGLU1, ETS1, FIS1, FAM81B, SLC25A3, RSL24D1, RBMX, ECI1, RIMKLB, MAP1B, SPCS1, RPS21, YY1, ABL1, HIGD2A, CDC42BPA, MBNL2, PPDPF, TKT, SENP6, HIF1A, CLIP2, FHL2, IFTAP, ATXN10, PELI2, DNAH11, SH3RF1, ZNF487, TNRC6B, SERINC2, CFAP54, DENND2A, LAPTM4A, RBP1, TACC1, TRIP13, TFF3, VAMP8, KCNIP1, SLC3A2, PWWP3B, STUB1, MBNL1, CSNK1A1, ANKRD10, IGFBP6, PAPSS2, SMIM14, NWD1, FUS, GMPR, C11orf97, NR2F1, NAA20, PARD3, UBXN4, MTCH1, MFGE8, JUNB, NDUFAF3, CLTC, RASD1, GGCT, CTSC, MRPL18, RPL32, PCDH7, IFT22, SEMA3E, XRCC5, NDUFB2, C12orf75, MLEC, CST6, RRBP1, IQGAP1, NFIB, GLS, CFAP126, POU2F1, AKAP13, DEK, SERINC5, RPL18, EPHX1, RPS24, PGK1, JPT2, CD63, SLC23A1, COX20, KDELR2, NHS, IFT172, KCTD8, SELENOW, PDIA3, DIO2, TMEM219, TEX9, CCNI, CACYBP, AGO2, SDC4, FREM1, RGCC, TGFB1, H3-3A, GAPDH, GASK1B, JTB, SBF2, PHF21A, GNG5, HNRNPA2B1, RUVBL2, STT3B, SPTBN1, GYPC, PRDX3, PMAIP1, SPA17, ISCA2, C11orf58, PTGDS, HSPA5, HIP1, SYNE1, PMP22, LIMCH1, TSHZ2, BTG1, HERPUD1, STK24, ULK4, ATRX, CYBA, BTF3, SFRP1, YWHAE, HNRNPAB, TNFAIP3, DDX24, TMEM120B, TTC3, COPS9, MARCKSL1, TMEM132C, TMTC1, PCBP1, CD151, DZIP3, HNRNPH3, PAPOLA, RABGAP1L, ARHGAP10, PDZD2, PRXL2A, SLMAP, SPATA33, MTUS1, SESTD1, VPS28, EPB41L2, H2AZ2, RPGR, CCT5, SLC2A13, ROBO2, RPL26, ADGB, UBE2D3, CFAP77, N4BP2L2, WTAP, CLU, CCN1, RPS6KA3, JUND, DSTN, CDK2AP1, DDIT4, DDX21, WNT2, RPL22L1, VPS35, ID2, MME, ATXN2, HMGN2, ZDHHC1, RUVBL1, PSMB5, NQO1, RPL3, CTSH, SELENBP1, ELF3, ADGRB3, MLLT3, ERP29, RSF1, LRFN5, RPL13A, CFD, IRF2BP2, EXOC6B, PLAUR, UBE2R2, PID1, GRN, ELP3, VIM, ANKRD17, HNRNPDL, ZNF217, COL4A1, PRKD1, NDUFB5, CALM2, CD44, FN1, RPL31, HSPB1, MEIS1, FOSB, ATP6V1D, PBX1, NFKBIA, PLIN2, UBR1, EIF3D, CSTB, GPCPD1, PHACTR4, POMP, RPL10A, ROPN1L, NDUFAB1, SPECC1, ITGB8, IFT43, ANXA4, ACTR2, LIMA1, ADISSP, MARCKS, FBXW9, DDOST, RCN1, POU2AF1, CBX3, CTSS, RARRES2, RPS11, CLXN, COP1, TNFSF10, COL3A1, PTBP2, ATP5F1D, TEC, TRIR, ARG2, SRSF5, PRDX1, DAAM1, ZFP36, NRP1, PPIA, CAMTA1, RPL27A, SELENOK, B2M, TFPI2, RBFOX2, ARHGAP42, OLFML3, BLOC1S1, TBC1D15, VDAC3, EGR3, PIP5K1B, SNX9, CPM, SAT2, FGD4, CEMIP2, PERP, CYCS, NFU1, TIMP2, SULF2, VMP1, SRSF9, GDI2, PCBP3, AGTRAP, PTPRD, HSPBP1, PHC2, ANKRD28, PLA2G4A, TMEM98, SEC24D, SLIRP, EIF3F, COL6A3, DCN, NLGN1, SLC2A3, FGFR2, DNAAF11, CPQ, SERTAD1, GATAD2A, LIMS1, PKIG, NICOL1, CD24, EIF2S2, UBR5, SMARCA1, MYL12B, ATP5MC3, CAMSAP2, CIBAR2, PRRC2C, CNTRL, C1R, GSTK1, BZW1, RPL29, REV3L, DYNLL1, MANF, CCDC170, PTGR1, EIF4A3, ZFPM2, B9D2, EXOC4, MYL6, NCEH1, THBS1, PKP4, METAP2, SLIT2, MAFF, SERPINH1, SDC2, IFITM3, GSDMD, WWTR1, NEGR1, TEKT2, LARGE1, ZMYND8, IFI27, BUD23, MOXD1, EVA1B, MT-CO2, TCP1, COX5A, RPL41, PPP1R12B, SSB, FAM177A1, PLAT, MT-CYB, AP2S1, SPIDR, CD248, HES6, SPACA9, ZFP36L1, CNN3, KAT6A, PSMA7, PAWR, GAB2, MAGI1, RPL15, LGALS1, MYOCOS, SOD1, ZCCHC7, PTMS, PAX8, PDE3A, EEF1D, DCDC2, SRSF11, TLE4, UBE2S, CYSTM1, EIF1B, CC2D2A, KPNA4, ARLN, SOCS3, TCEAL7, RHEB, UBB, CUTA, NPW, EEF1A1, TMEM123, PRLR, ADAM12, TAGLN, CFDP1, FAM216B, NFIC, GRHL2, RBPMS, SFN, PPP2R3A, FOS, CDH1, CANX, POLR2J, DNAH12, MIDN, CFAP184, SLC40A1, ADAMTS19, BABAM2, TMEM179B, ENO1, ITGAV, NR2F2, KIF1B, ABHD2, ANTXR1, HOXB2, PLEKHH2, BRK1, PSMB1, STMND1, HNRNPR, RAB2A, COL12A1, CLGN, ABHD3, PLTP, EIF3G, DLC1, RERE, STMN1, MSX1, ABCA1, BICC1, ZDHHC14, KIF13B, HPGD, RPL14, UTRN, RBBP6, CRISPLD2, RAB10, COX7C, PHB2, PLCB1, SPEN, TUBA1B, DLG2, BASP1, CIMIP2B, CFAP52, SCP2, A2M, PPP1R9A, NECTIN2, TWSG1, TACC2, LMOD1, EIF5, PSMB9, SOX17, GALM, AREG, RPL30, CFAP300, PGR, GUCY1A2, NPHP1, ANO4, BPTF, VWA3B, CIMAP3, ERGIC3, SIVA1, MEIS2, JAZF1, BIRC6, NCOA1, TCEA1, EMC6, PDIA4, UXT, RPS10, CHCHD5, CNTD1, NEDD4L, ID1, C1orf21, ATP5MK, NDUFA8, F3, ARIH1, SRSF2, SEC31A, CADM1, PRDX2, PLEKHS1, RPL36, GJA1, TBX3, RASSF8, UBE2B, PRELID1, PBX3, OXR1, SSNA1, C12orf57, NPC2, SSR4, NFKB1, HIVEP2, RHPN2, DYNLT4, GSN, COL4A2, ASAP1, LAMA4, RPL18A, ECM1, EIF3A, LONRF2, ESR1, SCGB1D4, HNRNPK, GNGT1, PDLIM1, TMEM59, MPHOSPH8, SMIM22, AEBP1, BAG3, BAZ2B, HLA-B, DNAJB6, S100A10, SRGN, NFIL3, PTK7, HSPE1, RAB11FIP1, ELOC, FAAH2, NID1, USP6NL, COTL1, CIMAP1B, CAST, TOP1, SHANK2, KLK11, SPAG1, SAMD12, CNBP, CLMP, RGS10, CD59, POLR1D, KLF4, GSTO1, GRIP1, NDUFS6, G3BP1, NEDD8, ASXL1, DOK6, KDM4B, USP53, ACAP2, CCDC78, CFL1, LLGL2, PSME2, UGCG, MYO1E, SWAP70, MACROH2A1, MRFAP1, EGFR, PCBD1, DNAI1, UBE2E3, ATP8B1, RPS23, TMEM14B, PABPC1, CTNNA1, COL15A1, FGF7, ARHGEF3, ARL6IP5, CCL20, PIERCE1, PKM, RSRC2, RCAN3, POLR2L, SERP1, GBF1, TMSB10, LUZP1, HMGB1, BANF1, TOMM20, COMMD6, DALRD3, GADD45A, TOR1AIP2, APOE, NUDT5, RPS6, EIF4B, MRPS31, C2CD4B, CARHSP1, COL5A2, LRRFIP1, RASAL2, BIRC3, HMGA1, HSP90B1, ELAPOR1, MSX2, RSRP1, AGO3, PSMB7, PARK7, SNRPD2, MNS1, NUDC, PRR13, CLIC4, PIGR, SERPINA5, GPNMB, OSCP1, CRYAB, CFAP47, EDF1, CBR1, GEM, ITM2B, ODAD4, TCF7L2, KLF2, DDX3X, SND1, IFT20, KDM5B, AHNAK, AKAP19, PLXDC2, ACSL5, ERBIN, NDUFB8, STXBP6, ORMDL2, RPN2, LUM, H2AC6, RANBP1, RPLP2, MEAF6, RNF150, ROR2, MGST2, VWA8, ALCAM, RPS18, RIN2, PRICKLE2, PTPRG, TUBA1C, OFD1, WT1, ACBD3, GOLIM4, CPXM1, PSD3, CHIC2, ILF2, PSMB3, ST13, KLF5, ZBTB20, SAP18, EDIL3, CD2AP, DTHD1, STK3, PLEKHA5, PEAK1, ATP1A1, SUB1, CD9, DRAP1, CEP70, RPL7A, CEBPB, ZNF704, EMID1, PA2G4, PPA1, SEMA5A, NR4A1, CDK14, KHDRBS1, DDX5, PLPP2, ITPR2, GOLGB1, TMED10, CCT3, PSMB8, PNN, ANK3, TMEM132D, TGFB1I1, S100A13, USP47, DPCD, HNRNPA0, PPIC, RPS27, MDM2, STOM, ATP5F1A, TBC1D8, MRPS33, TES, RPS12, H3-3B, CHMP2A, YWHAQ, FAM174A, ELF2, ARB2A, RPL11, KLF12, MT-ND1, NDUFB4, SLC7A1, PSENEN, DYNC2I2, HOATZ, TMBIM4, NUP153, MICOS13, B4GALNT3, SLC38A2, FLNB, RANBP17, DRC9, RHEX, SF3B1, SMOC1, GPX4, HDAC9, SLC7A2, KIF5B, ABRACL, HSPB8, HIVEP1, PSME1, MOB3B, TMSB4X, MT-CO1, EGR1, PDIA6, LAMC1, ARL5B, EIF1, GLIS3, TTC28, CTSV, COA3, CCDC33, BMPR1B, HERC4, HGD, RAN, SORBS2, PMEPA1, USP9X, CLEC11A, ENAH, ODC1, ASH1L, ENPP3, INPP4B, SGPP2, ZNF706, METTL9, NME7, SCCPDH, DYNC2I1, PSMA4, TCF12, UBA52, ATP13A3, ATRAID, SNORC, MACF1, CIB1, NME1, RACK1, ROMO1, CLDN4, G0S2, CSDE1, NDUFC2, SLPI, ECI2, IL1R1, FBN1, SERPINB9, CHMP5, ATF3, CCND2, AXL, MCU, FOXL2, TUBB2A, OSTC, TMC5, GSE1, ERC1, CD47, RPL6, HNRNPH1, HSP90AA1, IFT54, MFAP4, SAMD3, FSTL1, ITFG1, FOXO3, ELOVL5, RPS16, UBXN10, PPP1R13B, CCT6A, DYRK1A, DNALI1, TPR, RBIS, ARID2, MT-ND4, MCC, C21orf58, FHIT, CALM3, GPC6, RPL23, NRP2, WSB1, SRP14, ECH1, RPL37, ACTB, SURF2, SLC44A4, MARCHF6, PRMT1, CRIM1, CTBP2, SMYD2, NRIP1, SRGAP3, H1-10, PARD3B, SQLE, PSMA3, RBMS1, EBF1, EFNA5, RPL4
Column: pnas.2422694122.sd04.xlsx-DEGs_Endometrial_Cancer-Dataset_S4_Differential_gene_expression_of_endometrial_cancer_stroma_and_epithelium_from_Ren_et_al_40

Paper: PMC11804710
